Gene lists read by software from the paper's tables and supplementary files (Rummagene). Names were converted to human gene symbols, whatever the organism studied; row order is not kept.

Genes (30): H2BC12L, RALB, ITGA5, H3C12, HSP90B1, INTS8, H2AX, ACTG1, H4C15, SLC16A3, B2M, NECTIN2, CTNND1, TUBA1B, H2BC13, MYH9, RAP1B, ESYT1, TUBB2B, H3C15, MARCKSL1, H2AC7, RALA, FGR, CTNNB1, CTNNA1, MYL6, IQGAP1, STX8, MARCKS
Column: 169416.f1.pdf-3-IPI00872814_1
Caption: The Supplemental Material reviews the current state of the proteomic studies performed since 2000 to the present. The table includes references, sample types, proteomic techniques used in the study, the identified proteins that were up- or down-regulated in OS, and the validated biomarkers from each of the proteomic studies  Click here for additional data file

Paper: PMC3329661
